Paper: PMC13755482
Gene lists read by software from the paper's tables and supplementary files (Rummagene). Names were converted to human gene symbols, whatever the organism studied; row order is not kept.

Column: v1.xml-Table_1-Receptor
Genes (19): TAS2R7, TAS2R46, TAS2R50, TAS2R16, TAS2R14, TAS2R9, TAS2R10, TAS2R38, TAS2R40, TAS2R1, TAS2R43, TAS2R3, TAS2R41, TAS2R5, TAS2R39, OTOP1, TAS2R13, TAS2R8, TAS2R4
